Paper: PMC7968931
Gene lists read by software from the paper's tables and supplementary files (Rummagene). Names were converted to human gene symbols, whatever the organism studied; row order is not kept.

Column: elife-64252-fig3-data1.xlsx-RNA-Gene_name
Caption: length of the RNA (Figures 2D and 3A, Figure 3—figure supplements 1A–C and 2A, **Figure 3—source data 1**)  Length, number of AU-rich elements, GC-content, and normalized ensemble diversity values of the 47 experimentally tested 3′UTRs
Genes (46): ODF2, ADPGK, MYC, CD44, FUS, TNFSF11, PPP1R3F, EOMES, LPAR4, SHQ1, HOGA1, VPS29, LRBA, GPR34, CLCA2, STBD1, CASP8, VSIG10, MCOLN2, CD274, ASPN, SMIM3, SOSTDC1, TP53TG3, IL10, ESCO1, RUMY2, RHOA, SLC5A9, FAM174A, TTC17, TLR8, HNRNPH3, PRKDC, GLYATL3, CD47, PLA2G4A, TSPAN13, SLC39A6, LHFPL6, LYPLAL1, TNFAIP6, DRD1, GPR39, SNTN, HEATR5B
